Gene lists read by software from the paper's tables and supplementary files (Rummagene). Names were converted to human gene symbols, whatever the organism studied; row order is not kept.

Genes (9): MYBPC3 RYR2 CACNA1C CREB1 TNNT2 PRKACA PRKAR2A PHKG2 PRKAR1A
Column: nihms-1830643.nxml--Protein_descriptions
Caption: downstream substrates of PKA displayed increased phosphorylation including MYBPC3, TNNT2, RYR2, CACNA1C, and GSK3α (**Table 1**)  PKA pathway phosphoproteomic changes in STK25−/− compared with wild typePRKAR1APRKAR2APRKACAMYBPC3TNNT2RYR2CACNA1CPHKG2GSK3αCREB1

Paper: PMC9446420
